Gene lists read by software from the paper's tables and supplementary files (Rummagene). Names were converted to human gene symbols, whatever the organism studied; row order is not kept.

Genes (108): MAT2B MAP3K1 CDKN1B CD4 ICOS GBP2 ETS1 FOXO1 TTC39C TXNIP STING1 IKZF2 MAL ISG20 NDUFV2 SARAF HMGB2 CTLA4 GLCCI1 NCF4 SAMHD1 C12orf57 TIGIT FOXP1 DUSP4 PSIP1 PELI1 RCAN3 IRS2 FCMR CAMK4 NCOR2 LEF1 SESN3 S100A10 RHBDD2 UBE2B LDHB CARD16 CNST CD27 TMEM123 MAD1L1 TRAF3IP3 CHST11 USP15 SGTB IL10RA ARHGDIB TTN ASXL1 SLFN5 TMSB10 SOD1 LAT EID1 RTKN2 SMCHD1 SKAP1 CORO1B LCK TBC1D4 THEM4 STAM CDR2 YWHAB MLLT3 CD2 TLE5 BIRC3 BTG3 EPB41 RGS1 HNRNPLL CD247 EVL PRDM1 DUSP10 DOK2 IL32 PBXIP1 CD28 IL6ST CASP8 SELL GSTK1 GLRX SIRPG CASK SELPLG ZYX RNF214 CALM3 SHMT2 FOXP3 RASA2 DGKA ARID5B LEPROTL1 PIK3IP1 TPR CCM2 GBP5 NSD3 PTGES3 ITK TNFRSF1B SAT1
Column: jciinsight-6-153201-s116.xlsx-Sheet1-Unnamed_24
Caption: Supplemental table 2

Genes (162): CDK17 RBBP6 ZAP70 WDR33 SYAP1 MT-CO3 KMT2E PITPNC1 RBM39 CCNL1 CCR7 INPP4B TMEM259 ANKRD13D ACADVL U2AF2 MPHOSPH8 ZEB2 PDCD4 RSRP1 SYNE2 UBQLN1 KDM6A TECR PTPRC HSPD1 KLF9 TSPYL2 SRRT VPS37B DDX17 TNFAIP3 IRF2BP2 KLF6 CAST ATXN2L PCM1 TTC39C STAT3 REL SDR39U1 SMAP2 CHD1 MT-ND3 KTN1 TRIM28 EIF5 SMARCC1 ILF3 PREX1 SRRM2 MT-ND5 RNF114 TP53I13 RNF44 ARHGAP9 CYTH1 CHD2 MT-ATP6 MT-ND4 PRRC2C SPCS3 RABGAP1L NKTR ARID4B TRIM22 SMG1 TOX4 ARIH1 HIPK1 AUP1 CRYBG1 MT-CO2 TIAL1 CSNK1A1 GLUD1 DEF6 CFLAR SERINC1 MT-CO1 NFKBIZ ADD3 TMED4 CELF2 ANKRD44 HNRNPA2B1 FYN SPOCK2 GLS CCNH HNRNPH1 MT-ND6 BHLHE40 EML4 MAP3K2 SLC2A3 USP36 ADGRE5 HERC1 RNF213 SF1 MACF1 SMCHD1 AKAP17A DDX3X CCT2 CDC14A APBB1IP NFKB1 RANBP2 MBNL1 SRSF7 AAK1 MED15 MT-ND2 FUS DDX21 RBM25 USP3 SRSF11 MT-ND1 GGNBP2 SON DDX46 MT-ND4L IQGAP1 SNRPA1 TTC3 EPS15 ZNF207 RASGRP2 PNISR AHNAK PPP3CC PER1 SRSF10 ARHGAP25 DDX24 CLK1 G3BP2 SIAH2 OGT OGA MT-CYB DDX18 CEMIP2 MT-ATP8 ANAPC5 USP15 SFPQ TCF25 PHF20 PDE3B RBMS1 IRF1 RORA RICTOR TAOK3 MYO1G DDX5 ANKRD12 KMT2C
Column: jciinsight-6-153201-s116.xlsx-Sheet1-Unnamed_26
Caption: Supplemental table 2

Genes (305): CBX4 SLA2 EOMES BTG2 NCR3 CAMK2N1 GUK1 ITGAM CD300A BHLHE40 KLRC3 CCL5 PLAAT4 STAT4 SERPINB6 PLAAT3 BRD2 RAC1 SASH3 PPP1CA RGS2 YBX3 IRF1 MYL12A TIGIT IFITM3 HLA-E G6PD PRKCH SPN CEMIP2 VAV3 CD63 DOK2 IQGAP2 APOL6 ENC1 CLIC1 KPNA2 LLGL2 SYTL3 CDK17 PLAC8 CYBA MT2A RGS1 PRELID1 TSPYL2 CISD3 CD8A CEP78 PSTPIP1 C1orf21 ABHD17A NUCB2 RFTN1 IFRD1 FGFBP2 IER5L PMAIP1 WDR1 NCOR2 JAZF1 MYO1F JUN HSPA5 PIP4K2A KLRD1 SAMD3 EFHD2 ARL4C SERTAD3 PURA PXN RASAL3 TUBA4A MYBL1 HOPX ITGAL MRPL10 SLAMF7 GZMA GTF3C1 ATM PATL2 WIPF1 RAB29 PLEK CCL4 ZBTB7A KIR2DL3 GSTP1 TPI1 ADGRG1 RAB5IF MAFF PRKACB DGKZ PPP1R18 TMSB4X LITAF ZBTB1 CEBPB MYO1G CALM2 CD3G PIK3R1 ARHGAP9 GADD45B BTN3A2 CSK CD3D H2AX ESYT2 RAC2 CCDC88C HSPA8 SLC75A1 CTSW GZMM BIN2 PTGDR DHRS7 ATP8A1 TENT5C ZBTB38 UPP1 MAPK1 APMAP LCP2 RAB37 ZAP70 SH2D1A MSN CDK2AP2 DUSP2 IFITM2 FCRL6 FCRL3 APOBEC3G KLRF1 LYAR NUFIP2 ACTN4 MBP IGF2R EPS15 CYTH4 S1PR5 SKAP1 FYN CFL1 GZMB CFLAR GIMAP4 MATK VAMP5 GSE1 CD7 AGTPBP1 NR4A2 ANXA2 ACTB COL6A2 SRRT SYNE1 FHL3 DNAJA1 HSPE1 TBX21 LPCAT1 MXRA7 CD99 RHOB DNAJC1 KLRG1 RAP1B C12orf75 IER2 TOX IL2RB RAB24 XCL2 KLF12 ARF6 CTSC FLOT1 CXCR4 MAPRE2 PDIA3 ANXA6 SH2D2A CCND3 ADRB2 CALR SLC38A2 CHST12 IFITM1 METRNL FLNA TSEN54 PTPRA TBCC CST7 C1orf162 CLEC2B PAXX UBB AOAH RRP12 HSP90AA1 NFATC3 AKNA GZMH MYL12B TGFBR3 NKG7 FBXW5 VASP AGTRAP PSMB9 RUNX3 UBE2S ZC3H12A PTPN4 BSG MCL1 SH3KBP1 RNF166 CDKN2D PTPRE SIPA1 HCST MAP2K3 TUBB4B TMEM109 KIR3DL1 CYRIB PTPRC CITED2 IFNG CD160 PITPNC1 C11orf21 LCK GNG2 SSBP4 RAB27A PYHIN1 TTC38 MIDN CD8B PFN1 PPP2R5C SRSF7 ZEB2 RPS26 SLC39A10 TPM3 MYADM GABARAPL1 PECAM1 ADGRE5 ACTG1 SUN2 DYNC1H1 BUB3 HLA-B CD244 POLR2A DENND2D FCGR3A ID2 CAP1 CMC1 ITPRIP CALM1 DUSP1 IL32 PTPN7 ARPC2 UBE2E3 LYST RASSF1 PTP4A2 TGFB1 MT-ATP8 NEU1 ITGB2 ABI3 ARPC5L ENY2 SRGN GLTP MLF1 BZW1 PRF1 HLA-A IKZF2 UTRN FGR NHERF1 ARHGAP26 SERTAD1 TPST2
Column: jciinsight-6-153201-s116.xlsx-Sheet1-Unnamed_28
Caption: Supplemental table 2

Genes (671): ZNHIT1 HNRNPF COX6C NFATC1 GPX7 RALY DRAP1 MCUB XRN2 CD247 TACC3 TMBIM6 RB1CC1 TIMM8B ATP5MG MCM7 GGCT RALBP1 HCLS1 LCK ACTB YWHAB ARMH1 S1PR4 PITPNC1 ITM2A PSMB6 GLRX SH3BGRL COA6 ACTR2 BIN2 MACROH2A1 IL16 NDUFS6 GBP4 PPP1R7 CCR7 PFN1 PSMG2 PGM2L1 RGS1 IRF7 HIGD2A PPM1G NDUFA12 H2AJ IRAG2 PPP1CC ATP5PD NDUFA10 OGT SUPT4H1 WDR1 EIF4E2 EVL SIRPG RFTN1 HINT2 ADH5 TPM4 UCP2 ATP5MJ LAT ARHGDIB RTF2 GTF2H5 SLC25A5 IPCEF1 PSMB1 EIF2S2 LYAR COA3 HMGB1 GMFG TEX264 TADA3 PGAM1 PFDN4 GET3 TMEM256 HPCAL1 TWF2 MRPL16 IBTK NDUFA6 ATP5F1C HMGB2 GBP2 UBXN4 PRDX1 CD84 CCT8 CD27 LEF1 RIPOR2 ZNF706 STMP1 LIME1 TBC1D10C UQCR10 NDUFAB1 KGD4 MDH1 POMP COX7B FLII IKZF3 SPTBN1 PSMA7 LAMTOR2 RHOG DNPH1 ISG20 MYL6 AP2S1 HMGA1 PITPNM1 CUEDC2 DYNLRB1 PTPRJ SLFN5 CCSER2 MSL3 ACTG1 RAP1GDS1 HCST ZAP70 PSMB4 MMADHC CAPZB SRI NDUFV2 PRELID1 CD3G MAZ HLA-A MYL12A SELL DUSP4 IGBP1 CTLA4 TRAPPC1 ENC1 PLAAT4 CHCHD5 CAT CMTM7 NDUFB9 FERMT3 NHERF1 EZH2 TXNDC17 NUDT21 UQCRC2 OPTN POU2F2 SESTD1 EIF3I PRDX3 FKBP1A CTSC SH3GLB1 PSMD8 SH3BGRL3 RALA PDCD6 FKBP3 DGKA TSPAN14 NCKAP1L HMGN2 PSMB3 DECR1 BRD7 PPIA FABP5 ATP5F1A CD3D CNN2 PSMB2 OXLD1 RAD21 ARPC2 GBP1 MRPL51 XRCC5 RNF19A S100A10 SH2D1A SPN DTHD1 CIAO2B MRPL28 RBX1 TMEM18 ARHGAP30 FXYD2 TRPS1 SNF8 EPSTI1 CD6 SNX17 CCM2 COPS9 NCOA1 MSN RAB37 DUT KCNN4 TRMT112 VAMP8 MCM5 ETS1 NOP10 NDUFS2 CSK RTN4 DENND1C RPS27L CD2BP2 PSMB7 TIGIT GSTO1 GRK2 MFNG DEK YPEL3 GRSF1 TUBB RCSD1 DDX17 EIF3G FOXP1 SNRPD2 SELPLG CD28 NDUFS7 PARK7 NDUFB5 NUDT22 TMPO TNFRSF14 ATP5MK UQCR11 LYST UQCRFS1 PMAIP1 CAPG MDH2 TLE5 S100A11 SLBP MYB SUB1 SKA2 JAK3 TCF7 TMSB10 UBE2N PPP1CA DENND2D CBX3 MRPL52 PKM TXN ITGAE COTL1 GTF3C6 RBCK1 HAVCR2 R3HDM4 KIF2A HDGF ANXA5 ANP32B LAP3 HDDC2 RBBP4 ICAM2 TFDP1 TIPRL TESPA1 CNIH1 CLIC1 CCT5 GMCL1 PSMC5 HDAC7 PPP4C ARHGEF1 SCAMP2 ENO1 HACD4 NDUFB4 GZMA TSPO GABARAPL2 DOK2 UBXN11 TMSB4X SUCLG1 ARPC1B SRSF9 ATP5F1E GAPDH NDUFB3 SRGN RSU1 RNPEPL1 RAD23B PSMA5 TOX ATP5MC3 H2AZ2 SRP9 TNIP1 IFI6 DGKZ PACS1 RGS10 TMEM258 ELOVL5 ZYX ACP5 NSMCE1 RTRAF UBE2L6 SLAMF6 CDK2AP2 BEX3 PPP2R1A GZMK AP1M1 LDHB SLC25A46 UQCRH SHKBP1 YWHAH CLDND1 ITGB2 GPKOW ATP2A3 ARHGAP9 ATG3 VDAC2 TPGS1 NUDT5 NDUFA2 BZW2 STAT1 PCBP1 PHYKPL GNB2 CCDC28A EID1 MT-CO1 IKBKE DNMT1 CD99 NASP NDUFA1 GNG5 SLC25A3 BUB3 VASP ABRACL KLHDC3 OSTF1 GIMAP4 TNFAIP8 COPE WIPI2 MAP7D1 ATP5PF ESYT1 BANF1 CKLF MYL6B NAP1L4 DEF6 DCTN3 SASH3 CDC25B APOBEC3C HMOX2 IFI16 CEMIP2 ATP5MF GIMAP2 TRIM69 JPT1 SEM1 PASK ARHGAP45 COX5B RNF167 CSTB COX8A YIPF3 ARRB2 UBL5 ISG15 IL32 COX6B1 CASP4 ERH SNRPC CD5 COX7A2 LSM2 OCIAD2 FAM107B PTPRCAP DNAJC15 ALDOA EVI2B ADA MYL12B NEDD8 CD96 AIF1 RBBP7 PARVG RNASEH2B HDAC1 ANXA2 APBB1IP AURKAIP1 CERS6 UBTF CLEC2D ATP5PB CRTC3 TRAF3IP3 MRPL14 FDFT1 PPP2R5C AIP NECAP2 FMNL1 ANTXR2 FGFR1OP2 UBE2L3 TIMM13 HSPH1 SYNRG BIN1 NEK7 COX7A2L CHMP5 PSMA4 ETHE1 SDHA LMNB1 CD52 PTTG1 LIMD2 ELOB NUDT1 PTMS TMEM179B POLR2G MPP1 ATP5MC2 SHMT2 BLOC1S1 POP4 RER1 APEH ANP32A ABTB1 FCMR TPR CALM3 MT1F SERF2 ANXA11 DDT SPAG7 COPZ1 ANKRD10 EIF6 ARLN SMC3 CD3E IDH2 DGUOK TAP1 OSTC CACYBP GID8 RAB11B ARHGAP25 ARHGEF6 PYCARD WIPF1 NDUFA11 CRTAM HAUS1 PSMB10 CDCA7 SKAP1 MT2A SERBP1 MRPS6 PSMB8 RAC2 STMN1 RAC1 STK26 ZCRB1 FYN IFT25 FGFR1 TKT SMC4 ARF5 UBE2A GNAI2 PREX1 MCM3 DBI CD2 RAB1B RHOA SSNA1 COX6A1 MT1E FLNA NUTF2 GYPC SAMD3 SIT1 BRK1 CD81 OAS2 MYH9 HNRNPA2B1 PTPRC SUMO2 WAS CNTRL CARHSP1 PHACTR2 SRP14 FYB1 POLR1D PAK2 NDUFB10 NDUFB6 SUMO1 TPP1 NUCKS1 ATP5IF1 LCP1 GABARAP MPLKIP ARAP2 RBIS NUCB2 B4GALT3 PPP1R18 LUC7L3 ANXA2R MRPS34 CHMP2A MACF1 OAZ1 URM1 PECAM1 LGALS3 BBLN PHLDA1 HBS1L ACTR3 PSMD4 ARPC5 CD53 ATP5F1B HPRT1 EOMES ITPA CPSF6 UBE2Q1 CHI3L2 H3-3A NAA38 SEC11A RPTOR ARPC3 CLTA PDZD11 CARS1 SDHC CYRIB TECR DNAJC1 RAB27A DYNLL1 PGLS ILK CD38 LGALS9 PSME2 MIEN1 NONO TAF10 MRPS12 HNRNPK MRPL34 VDAC1 CAPZA1 PSMB9 MAT2B S100A6 SSBP1 LPXN CARD16 AQP3 NRBP1 CORO1A COX5A PTEN NOSIP GPR183 GRB2 MYO1G NCOR2 MXD4 FBXO32 UQCRQ CBLB PSME1 MT1X HNRNPD CLPP SNRPD3 HMG20B RNF181 MPG PSMD13 LIMS1 ATP6V0E1 TXNL1 EIF3A SYNE2 MRPL37 MVP GDI2 VDAC3 CCNDBP1 SELENOH CMTM3 ATP5F1D SHISA5 MGAT4A GPSM3 SEMA4D PARP1 CAP1 UBLCP1 GIMAP7 PYM1 VAMP5 SESN3 NAP1L1 CFL1 ATXN10 TALDO1 PDHB
Column: jciinsight-6-153201-s116.xlsx-Sheet1-Unnamed_30
Caption: Supplemental table 2

Genes (321): CHMP1B DBNL BACH1 FNIP1 ARHGAP17 FCER2 JUND CTSZ HLA-DMA PIP4P1 MTPN APPL1 MAP3K1 FOS H3-3A RALGPS2 OTUD1 SELL TCL1A IRF8 MT-CO1 NR4A1 CSNK1G3 LY86 DUSP5 PPP3CA PELI1 TCF4 AREG SIPA1L3 ZNF318 CXXC5 DTNBP1 VPREB3 ARHGAP24 AKIRIN2 MTSS1 MAF1 SYK RIC1 RBBP6 SLC50A1 BCAS4 GAPT NFKBID CYB561A3 HSH2D BPTF ING3 HLA-DPA1 ATF7IP RPL15 HERPUD1 MANBA RPL18A SNX9 SMC6 CHRAC1 PLCG2 SNX29 LAIR1 SHOC2 YBX3 ZBTB10 UNC93B1 POLD4 UBE2E2 TCTN1 TSTD1 PNPLA8 REPIN1 PTPN6 FAM3C LTA4H TNFRSF13C SYPL1 SH3BP5 NCF1 PCDH9 POLR1F AFF4 TSPAN3 PHACTR1 LIMD2 RPS11 CD79A CAT PHTF2 ZNF24 PPP1R15A PNN HLA-DQB1 TLE1 CD69 BANK1 BTK AFF3 RHOQ USP12 STX5 RNF141 BLNK HLA-DPB1 RPS5 POU2AF1 JUN LYN PDE4B NUDT3 MEF2C RRAS2 ITPR1 HLA-DRB5 CDCA7L PRR7 HLA-DOB LAT2 HHEX PARP14 AGPAT5 CD40 PXK CD79B CHMP7 EZR ISG20 CD24 NPC2 RBM38 TSC22D3 LAMTOR5 SELENOH DRAM2 FCGR2B STRBP SP100 FOXP1 TAMALIN RERE DNAJC10 BLOC1S2 RABEP2 CD55 SLC44A2 CAMK2D HIF1A ARPC3 NEIL1 CLMB TMEM243 ZNF791 CD74 JAZF1 KMO CIITA COQ7 MAP3K8 DMXL1 EBF1 RASGRP2 SMAP2 ZFP36L1 SLC37A1 TMEM156 CNPPD1 CD19 LY9 LAPTM5 ALOX5 ANKRD44 IFT57 FCRL3 HLA-DRB1 UVRAG LYST PMEPA1 PRKCB HLA-DOA FADS3 SLC49A4 KLHL24 YPEL5 VAV3 BCL7A REL CYBA PDLIM1 PLPP5 CXCR4 CD52 BLK E2F5 ADAM28 PARP1 PAPOLA GGA2 PAX5 RHOH DAZAP2 GNG7 TPD52 CIRBP PWP1 SHMT2 FCRL1 UBE2J1 CALHM6 EAF2 LHPP VCPKMT HVCN1 SNX2 BACH2 SEC62 ORAI2 IL4R SSH2 ADK ARL4A NIBAN3 CD72 TCF3 CXCR5 BCL11A POU2F2 MZB1 FCRLA MEF2A BIRC3 DGKD ARHGEF7 SNX3 CAMK1D FOXN3 HLA-DQA1 P2RY10 TGFBR2 SLC9A7 SEL1L3 IFNGR2 EIF1B ERGIC1 SEMA4B SYNGR2 SCPEP1 CYBB SWAP70 APLP2 CD37 FGD2 TSPAN33 MS4A1 TRA2A NSD3 KIAA0040 STX7 TAPT1 HIP1R SNX22 HLA-DMB SMIM14 ADD1 GUCD1 ADAM19 FOSB TRAK1 BLCAP PRKCE IGLL5 RABEP1 CTSS TUBA1A TSPAN13 TAGAP BASP1 BTG1 WASHC4 GDI2 PLD4 RHOB JMJD1C HMGN2 PKIG COL19A1 RFTN1 MAP4K4 MDM4 ST6GAL1 PNOC CAPG PLEKHA2 IQGAP1 CD22 ITSN2 KLF4 RASGEF1B RUBCNL LMBRD1 CD83 HLA-DRA DUSP1 TBC1D1 FOXO1 CLEC2D TMEM154 SPI1 ZCCHC7 KDM4B CSK FCRL5 STAP1 SECISBP2L RAB30 FCHSD2 EIF2AK3 FCMR CHPT1 RCSD1 PLEKHG1 CNTRL MARCKSL1
Column: jciinsight-6-153201-s116.xlsx-Sheet1-Unnamed_32
Caption: Supplemental table 2

Genes (233): N4BP1 NAA50 GNLY CTSW PTGER4 HLA-B TGIF1 REL UAP1 IFIT1 TGFB1 RNF19A IFIT2 ORAI1 ITGB2 VPS37B PDIA3 S100A4 PTMS RAB5A TUBA4A METRNL XCL2 TNIK CD247 LTA MCTP2 BTG3 GLCCI1 JMJD6 DUSP5 CD320 PSMA3 ZNFX1 GUK1 CDKN2D GAPDH RABGAP1L ABHD17A DUSP10 AHNAK SH2B3 FYN RAB5IF CBLB CBX4 CCL3L1 LYSMD2 ITGAL ARID5A SSBP4 HLA-F TBX21 POLR2K C12orf75 MLF2 PLEK ITPRIP MT-ATP8 MATK FLNA MYL12B CCDC85B TRIM26 GABARAPL1 GZMM NRBP1 TSEN54 PLIN2 SELENOK JAZF1 NKG7 LLGL2 SRGN GZMB KLRD1 ID2 ZC3H12A KLF3 PPP3CC GBP5 SF3A2 RNF166 STK17A FCGR3A DRAP1 PTPRE YWHAQ HELB TGFBR3 SYNE2 CDKN1A CCL3 ACTG1 CD3G POMP BHLHE40 SYNE1 ETV3 CDC42EP3 ZC3HAV1 C1orf21 ARPC5L CD8B PFN1 HAUS3 PCGF5 SDF2L1 HERC5 RAB2A PPP2R2D THEMIS2 HSPA5 PICALM DNAJB6 PLAAT3 LSP1 TSPAN32 SH3BGRL3 MAP3K8 RAB9A COL6A2 CST7 CCDC88C APOL6 SLA2 NFE2L2 B2M ENC1 CD63 PMAIP1 S100A6 CD8A TNF PIK3R1 LY6E DSTN CD99 ISG15 RNF149 ATP8A1 BIN2 ZEB2 LCP1 SAMD3 NEDD9 HLA-C SIAH2 CCL4L2 DBF4 ARPC2 KDM6A MXRA7 STX11 RORA IFITM3 STAT4 ANXA2R MYO1G S1PR5 BCL6 OASL IFIT3 PATL2 SAR1A IFIH1 GNA13 ZBP1 FCRL6 MRPL10 EHD4 MAF ITGAM GZMA CD81 CITED2 LITAF CD3E PYHIN1 CAST HOPX SYTL3 KLRG1 SPON2 MAPKAPK2 ADGRE5 B4GALT5 ADGRG1 LGALS1 IFITM2 CYBA LAG3 PAXX CLEC2B PRSS23 RGS3 MID1IP1 RHEBL1 PPP2R5C CFL1 PRDM1 PRELID1 FOSL2 EFHD2 CDK17 TNFAIP3 GZMH BCL2L11 HSP90B1 IFITM1 HIF1A NFKBIZ CCL4 FBXO32 MYO1F ISG20 APMAP S100A10 GNG2 IDH2 LYAR CCL5 MXD4 SUB1 SSBP3 HCST RUNX3 FGFBP2 RIOK3 GSTP1 SLC71A1 RAP1B HLA-A
Column: jciinsight-6-153201-s116.xlsx-Sheet1-Unnamed_34
Caption: Supplemental table 2

Genes (378): SEC61B ACADVL SEC63 TXNDC15 TIMM8B CYBA EAF2 BMP8B FABP5 PEBP1 MPST SRP72 ENTPD1 PPP1R14A OS9 PYCR1 ZBTB38 SCARB2 MEF2C COX5A SPCS3 ERN1 GPAA1 TCF4 CREB3L2 MT-CO2 CISD2 GLDC UQCRQ TOR3A CPNE5 FCRL5 MAN1A1 RASGRP3 UBE2J1 PDIA6 MZB1 LGALS3 BAK1 SRPRA CCPG1 SDF2L1 CALR COL4A4 CD27 OGT SETBP1 POU2AF1 MESD SLC44A1 MYBL2 ZNF706 CRELD2 RPN1 COBLL1 PELI1 ATP5MC3 CLMB RHOQ ITGB7 TOP1 ITM2C FBXW7 PHGDH OSTC MYDGF TMEM156 ERGIC3 TNFRSF13B LZTFL1 EML6 FKBP2 SLC35B1 KLHL6 LRRC59 IDH2 FDX1 APOBEC3B TMEM214 AQP3 MGAT1 NXPE3 ISG20 CTSH PERP PRMT1 COL18A1 PDIA3 BHLHA15 ST6GALNAC4 HIPK2 DNAJB11 PARP1 COPB2 SLC17A9 GNG7 SLC1A4 LMO4 TMED5 BTK EIF4G1 ADAM19 PSAP SLC38A10 NDUFAF3 PDIA5 PRDX4 PARM1 FUT8 CCDC167 EPRS1 KDELR2 SEL1L ISOC2 ALG5 WIPI1 B4GALT3 RNASE6 VOPP1 CASP3 LILRB4 TRIO AKR1A1 BLNK CSF2RB KDELR1 TMED3 PLPP5 SRPRB BIK RBBP4 PLCG2 DNM2 SLC38A5 BASP1 ATP5F1A SEC13 NDUFB6 RPS27L SFT2D1 SYVN1 DNAJC1 ELL2 CNKSR1 MAN2B1 SEC14L1 TRIB1 CD38 SAR1B IRAG2 ROMO1 EDEM1 ABCB9 HSH2D ATF4 TOP6BL TMEM258 CKAP4 TMED9 TMED10 SEC11A BHLHE41 CHPF TMCO1 HYOU1 NCOA3 TMBIM6 NT5DC2 DENND5B CCNC MYO1D EIF2AK3 MANEA MAGT1 DAD1 SSR3 COPE SELENOS CLIC4 GMPPA DDOST GNG5 JCHAIN DNAJC10 SMARCB1 YWHAE HSPA13 YIPF3 PRDX1 NDUFAB1 SEC11C PDIA4 MRPL52 CLINT1 LRPAP1 RHEX CD79A STT3A PPIB SPCS1 ARSA UBE2G1 YIF1B ADA2 TFRC TENT5C MT-CO1 NDUFS6 GOLGB1 CCT8 SIL1 SEC61G SHMT2 DPAGT1 MT-ND6 P4HB DEF8 TMEM208 UNC93B1 ACP5 OAS1 SND1 ANXA5 TIFA MT-CO3 ATP5PF TNFRSF17 EDEM2 ARF4 PDK1 SLC39A7 S1PR4 SSPN GAB1 CLPTM1L UBR2 PLAAT2 SEC24D PSMA5 LMAN2 ERLEC1 PRDX3 CAV1 CHID1 HDLBP HERC2 TPD52 HSP90B1 IFI35 SCFD1 EIF5B PREB JSRP1 WARS1 NCF1 SSR1 RPN2 DYNLL1 IGF1 WDR45 AARS1 IRF4 TP53INP1 TRAM1 CCDC50 COPG1 CHST2 CALU SERP1 NANS DERL1 CANX UQCRH RRBP1 SSR4 NUCB2 ZBP1 GORASP2 PDLIM1 OTUD1 MANF NUCB1 SEC61A1 RIC1 AKAP19 GRN LMAN1 TLE1 GALNT2 CCDC32 EDEM3 MTHFD2 NDUFB7 LTK HSPA5 PRELID1 GPR25 RABAC1 PRDM1 PABPC4 GUSB CDK2AP2 SPATS2 PRDX5 GPRC5D SPCS2 TIMP2 SEL1L3 DCPS GMPPB CLIC1 KCNK6 ATP5MC1 SRP54 PAPSS1 TCF3 DERL3 MTDH IBTK YIF1A TMT1A ATP13A1 IGLL5 ATP6V0B TYMP PPA1 SLAMF7 GLCCI1 USP48 REEP5 ARMCX3 KLHL14 MEI1 COPZ1 SEMA4A MLEC TXN HM13 TM9SF2 NOP10 TXNDC11 MCEE ERP44 SRM HSD17B8 SMC4 ANXA2 FBH1 MED13L ZNF593 SH2B2 HERPUD1 XBP1 USO1 GSTP1 MCUR1 FNDC3B TIMM17A ATF5 CCR10 DNAJC3 TXNDC5 GGH PRKCSH LGALS1 PDXK SUB1 ACSS1 TMED2 MRPL51 AHCY MFF ARID3A CXXC5 TRAM2 SLC1A5 FKBP11 C11orf24
Column: jciinsight-6-153201-s116.xlsx-Sheet1-Unnamed_36
Caption: Supplemental table 2

Paper: PMC8783687 (part 2 of 2)
